Gene lists read by software from the paper's tables and supplementary files (Rummagene). Names were converted to human gene symbols, whatever the organism studied; row order is not kept.

Genes (10): CCR7, CD19, CD2, CD247, CD27, CD8A, IL7R, LCK, PTPRC, ZAP70
Column: fmed-09-1052792.nxml--Gene
Caption: CCR7, LCK, IL7R, CCR5, GZMB, CCL5, IL2RG, CD3D, CD8A, CD79A, IL15, STAT1, and CXCL10 (**Table 1**)  Top 20 degrees genes among upregulated genesCCR5GZMBCCL5IL2RGCD3DGZMACD79AIL15STAT1CXCL10

Genes (10): CCL5, CCR5, CD3D, CD79A, CXCL10, GZMA, GZMB, IL15, IL2RG, STAT1
Column: fmed-09-1052792.nxml--Gene_1
Caption: CCR7, LCK, IL7R, CCR5, GZMB, CCL5, IL2RG, CD3D, CD8A, CD79A, IL15, STAT1, and CXCL10 (**Table 1**)  Top 20 degrees genes among upregulated genesCCR5GZMBCCL5IL2RGCD3DGZMACD79AIL15STAT1CXCL10

Paper: PMC9792495
